Paper: PMC8575319
Source: Rummagene, which extracts columns of genes from supplementary tables. Genes are given as human symbols even where the study used another organism, and not in the table's order.

Column: ijgm-14-7647.nxml--Gene_Symbol
Caption: serous ovarian cancer samples, with the majority having amplification mutations (Supplementary Figure 1 and **Table 2**)  The Mutation Rates for the 11 GenesAPOBCSMD3DSTFAT3FLGHMCN1MUC16RYR1TP53TTNUSH2A
Genes (11): APOB, MUC16, RYR1, HMCN1, CSMD3, FAT3, FLG, DST, TP53, USH2A, TTN
